Paper: PMC5561647
Source: Rummagene, which extracts columns of genes from supplementary tables. Genes are given as human symbols even where the study used another organism, and not in the table's order.

Column: Table_4.XLSX-Tableau_ANOVA-Supplemental_Table_4
Caption: Click here for additional data file
Genes (294): ANXA1, TUBA4A, CORO1A, ACAT1, SDHA, LIMS1, TPM1, NDUFB7, SLC44A2, APOC3, GPD2, TUBA1C, CAT, RHOA, COX4I1, RAP1B, RAD23B, PTBP1, SEC22B, CYRIB, NSFL1C, EMD, EIF2S3, SCAMP3, PDLIM1, MTSS1, ECI1, GP5, PDCD6IP, TXNDC5, ARHGAP45, PPP1CA, ARHGDIB, CAPZA1, HSPA5, ENO1, RSU1, PSMA1, HLA-A, TUBA8, GRB2, F2, CLINT1, CORO1C, DOK2, PPP1CC, PPP1CB, AHSA1, COTL1, ARF4, DYNLL1, ERBIN, ARF3, DDOST, DYNC1I2, NT5C, EEF1A1, ATP5F1B, GCSAM, ACAA2, COPG1, CAPNS1, TUBB4A, WDR1, VASP, SND1, AHSG, LRRC59, LRRFIP1, RAP1A, VCL, CCT3, STXBP2, PSMB8, GUCY1A1, ARPC2, LIMS2, DYNC1LI2, APOH, RBP4, INPP1, GSN, RDX, PTGS1, SERPINB2, AP1B1, IDH3A, HSPD1, PSMA2, HSPH1, GSR, MPO, PSME1, TUBB4B, GP1BA, ITIH4, GP9, FLNB, UQCRC2, UGGT1, ATP2A3, HNRNPD, CCT4, NPTN, HSPA9, CAP1, TMPO, RPLP0, FYB1, BCAT2, SYNCRIP, ARPC1A, EHD3, MINDY1, RPS9, HSP90AB1, ATP6V1A, OGDH, GC, TUBB, USP5, MAPRE2, NACA, PPP2R1B, CMPK1, DNPEP, COPG2, TWF2, PKM, DIAPH1, RPS2, CANX, HNRNPM, ARRB1, LMNB1, RPS25, ANGPT1, NUCB1, VAPA, CFL1, PPP2CB, ACAA1, TUBB2B, ADH5, SPECC1, IFITM3, AARS1, MRI1, ATP5IF1, AP2B1, NPM1, HYOU1, HMGB2, TKT, RPS12, EIF4B, SRC, PLEK, STK24, SLC25A5, TJP2, ABRACL, TLN2, PPP1R12A, ITGAL, RACK1, SORD, CREG1, HNRNPK, DNAJC3, UBA1, G6PD, RAB32, APOA1, MYLK, TAGLN2, TNIK, COPB1, HRG, TTR, KIF5B, HOMER3, PGD, CAST, ARF5, PSMB1, VCP, CLU, PSMC2, DNAJA2, STK26, ALDOA, RPS26, TPM3, ATIC, ZYX, COMTD1, RPN2, PLA2G4A, MTCH2, HSD17B4, MAPK14, TUBA1A, GPX1, PPP1R7, EIF3E, GAPDH, ACTBL2, CDC50A, SH3GLB1, SCAMP1, SRSF2, ATP5F1A, SERPINA1, CYC1, CDC42, HNRNPF, GNB1, TOMM34, SPTA1, PDAP1, CALR, TPM2, HPRT1, TACC1, GLUD1, UBASH3B, ACTN1, TUBB2A, IDH2, GALNT2, ITGB2, CCT7, SKP1, LMAN2, RTN3, GIMAP4, CCT6A, P4HB, FHOD1, GNB2, CRK, CCT2, ACSL5, DSTN, PGLS, ITGA2B, DNM1L, MYL6, EIF3B, TOLLIP, PHB2, AKAP5, TIMP3, GDI1, TUBB1, SEC31A, CRLF3, TUFM, CCT5, HSP90AA1, PSMD2, GNAI2, TPM4, PROS1, MOB4, EHBP1L1, LCP2, ARHGAP6, GLOD4, UQCRC1, ACTC1, HNRNPAB, SELP, TMX3, CP, DCTN1, PPP2R1A, SERPINA3, RALB, CAND1, EPS15, EML2, MSN, ALDH2, PSMC4, RGS10, ILK, TARDBP, RHOG, PSMC5, MMRN1, SMTN, GDI2
